Paper: PMC10201589
Gene lists read by software from the paper's tables and supplementary files (Rummagene). Names were converted to human gene symbols, whatever the organism studied; row order is not kept.

Column: mmc1.docx-3-Primer
Caption: Multimedia component 1
Genes (7): TP53, ISG15, IL6, CXCL10, SETD2, STING1, CCL5
